Source: Rummagene, which extracts columns of genes from supplementary tables. Genes are given as human symbols even where the study used another organism, and not in the table's order.

Genes (10): PLAC8, C9, C6, C3, C7, SUPT20H, C2, C5, C12orf57, C4A
Column: DataSheet_1.docx-0-Code
Caption: area, latitude, and other information of the sample are shown in Figure 1 and **Supplementary Table 1**  Click here for additional data file

Paper: PMC6910106
